Paper: PMC7936155
Gene lists read by software from the paper's tables and supplementary files (Rummagene). Names were converted to human gene symbols, whatever the organism studied; row order is not kept.

Column: main.nxml--Gene
Caption: occludens 1 [ZO-1], mucin (MUC2), and proinflammatory cytokine (IL-17F) was determined using specific primers (**Table 2**)  Primers used for quantitative real-time PCRIL-10Interferon gammaIL-17FOccludinZO-1JAM-2MUC2B-actinGAPDH
Genes (5): GAPDH, IL17F, TJP1, IL10, MUC2
